Source: Rummagene, which extracts columns of genes from supplementary tables. Genes are given as human symbols even where the study used another organism, and not in the table's order.

Genes (1253): A2M, A4GNT, ABCA1, ABCA5, ABCF1, ABCG8, ABRA, ACAD9, ACADL, ACBD4, ACKR3, ACOT11, ACOT8, ACOX1, ACP1, ACP6, ACR, ACSF3, ACSS2, ACTL7A, ACYP2, ADAD2, ADAM9, ADAMTS4, ADCY10, ADCY5, ADCY6, ADCY9, ADD3, ADGRF1, ADGRG2, ADIPOR2, ADNP, ADNP2, ADRB2, ADSS2, AFAP1L2, AGBL2, AGMO, AGPAT1, AHSA1, AKAP12, AKAP13, AKAP9, ALG3, ALKBH7, ALPK1, ALPK3, AMER1, ANAPC5, ANKEF1, ANKLE2, ANKMY2, ANKRD11, ANKRD27, ANKRD33B, ANKRD53, ANO6, AP3B2, APBB2, APLF, APLP2, APOB, AR, ARHGAP20, ARHGAP21, ARHGAP27, ARHGAP31, ARHGAP44, ARHGDIB, ARHGEF10, ARHGEF11, ARHGEF16, ARHGEF17, ARHGEF26, ARL4D, ART1, ASAP2, ASB14, ASB9, ASPSCR1, ATAD2, ATAD5, ATF5, ATF7IP, ATG4B, ATL3, ATP10B, ATP12A, ATP13A3, ATP13A4, ATP1B4, ATP2A3, ATP6AP1, AWAT2, AXDND1, B4GALT1, BAIAP3, BANK1, BBOF1, BBS2, BBS4, BCAM, BCAN, BCAP29, BCKDHB, BCORL1, BDP1, BFSP1, BICD2, BID, BIRC2, BLNK, BLOC1S6, BMP15, BMS1, BNC2, BNIP5, BRD1, BRDT, BRME1, BRPF3, BTBD16, BTN1A1, BTNL9, BUD13, C10orf67, C10orf71, C10orf90, C11orf42, C16orf46, C16orf90, C1D, C1QB, C1QL1, C1orf116, C1orf198, C1orf52, C20orf96, C2orf69, C4orf50, C5, C5orf15, C6orf163, C6orf58, C9orf43, CA2, CA7, CABIN1, CABP2, CABYR, CACNA1G, CAD, CAGE1, CALCR, CALR3, CAMSAP1, CAMTA2, CAPN10, CAPRIN2, CARMIL3, CARS2, CASP6, CASP8AP2, CASS4, CASZ1, CBR3, CBY2, CCDC110, CCDC122, CCDC125, CCDC14, CCDC141, CCDC146, CCDC152, CCDC154, CCDC174, CCDC175, CCDC178, CCDC18, CCDC34, CCDC39, CCDC40, CCDC42, CCDC66, CCDC71, CCDC78, CCDC80, CCDC81, CCDC86, CCDC89, CCKBR, CCL22, CCND1, CCNT1, CCR4, CCR5, CD109, CD164, CD38, CD44, CD48, CDC42BPB, CDC42BPG, CDC42EP1, CDCA5, CDH17, CDHR2, CDHR3, CDK18, CDK5RAP3, CDKL3, CDR2L, CDT1, CENPA, CENPE, CEP120, CEP135, CEP20, CEP250, CEP44, CEP68, CFAP157, CFAP43, CFAP44, CFAP58, CFAP65, CFLAR, CFP, CHGA, CHM, CHRNA2, CIAO3, CIMAP1A, CIMAP2, CIZ1, CKAP2L, CLDN16, CLDN20, CLEC11A, CLEC1B, CLEC4D, CLGN, CLIP1, CLMN, CLPTM1L, CLSTN3, CNBD2, CNOT12, CNTLN, COBLL1, COL17A1, COL19A1, COL1A2, COL20A1, COL24A1, COL27A1, COL3A1, COL4A1, COL4A2, COL4A4, COL7A1, COL9A1, COQ8A, CPAP, CPB2, CPLX4, CPM, CPPED1, CPT1B, CPZ, CRAMP1, CROCC, CRYBG1, CRYBG3, CSGALNACT1, CSMD2, CSPG5, CTBP2, CTDP1, CTH, CTNS, CTPS1, CTSS, CUBN, CUEDC1, CUL9, DAXX, DBT, DCHS1, DCLRE1B, DCLRE1C, DCST1, DDOST, DDX1, DDX10, DDX20, DDX21, DDX4, DDX60, DENND1C, DENND4A, DENND4B, DGKQ, DHX30, DHX36, DHX37, DICER1, DIDO1, DIS3, DLEC1, DMBT1, DMXL1, DNAI1, DNAJC1, DNAJC30, DNASE1, DNASE1L1, DNMT1, DNPEP, DNTTIP2, DOCK10, DOCK2, DOP1A, DPP3, DPP6, DPP9, DPY19L1, DRC1, DRC11, DRC2, DRC3, DRC5, DRC7, DRC9, DRGX, DSC2, DSC3, DSG2, DSP, DTHD1, DUOX2, DUSP8, DYRK2, DZANK1, DZIP1, E4F1, ECE1, ECHDC3, ECM1, ECM2, ECRG4, EFCAB6, EFHB, EFNA1, EFR3A, EFS, EGFL8, EGFR, EIF3I, EIF4EBP1, EIF5B, EMD, ENGASE, ENPP3, ENTHD1, ENTPD3, EPHA1, EPHA8, EPS15, EPS8L3, ERAP1, ERCC6, ERCC6L, ERCC6L2, ERICH3, ESCO2, ESR2, EVC2, EVPL, EXO1, EXTL1, F10, F8, FAAH, FAAP100, FAH, FAM120B, FAM163A, FAM184A, FAM184B, FAM194C, FAM20B, FAM227A, FAM234B, FAN1, FANCD2, FANCM, FANK1, FASN, FASTKD4, FAT4, FAXDC2, FBF1, FBN2, FBXO24, FBXO47, FECH, FGB, FGL1, FGR, FLACC1, FLT1, FLT3LG, FLVCR1, FMN2, FNDC1, FNIP1, FOCAD, FOXH1, FRAS1, FREM2, FRK, FRMPD4, FSCN3, FSHR, FUCA1, FYB1, FYCO1, GABRA6, GAPDHS, GAR1, GAREM2, GARIN3, GARNL3, GARRE1, GASK1A, GASK1B, GBGT1, GCAT, GCC2, GCDH, GCM2, GEMIN5, GEN1, GGA3, GHR, GHRHR, GJA5, GKN2, GLB1, GLB1L, GLB1L2, GLE1, GLIPR1, GLO1, GNAS, GNL1, GNL3, GOLGA4, GOLGB1, GOLM1, GPAT2, GPATCH1, GPATCH4, GPHB5, GPR171, GPR39, GPR50, GPRASP2, GPRASP3, GPRC5D, GPX5, GRID2, GRK1, GTF3A, GUCY2C, GUCY2D, GUSB, H1-8, HAL, HAPLN3, HAUS3, HECTD4, HECW1, HECW2, HELB, HELZ, HERPUD2, HFE, HFM1, HGS, HGSNAT, HIPK2, HIPK4, HJURP, HKDC1, HLTF, HMCES, HNRNPDL, HNRNPM, HORMAD1, HPS3, HPS4, HRC, HSD11B2, HSDL2, HSH2D, HSPG2, HTT, IBSP, ICE1, IFNGR1, IFNK, IFNLR1, IFT25, IFT46, IGDCC3, IGF2R, IL10RA, IL17RA, IL17RC, IL19, IL1A, IL1B, IL20RA, IL22RA1, IL4I1, IL6R, IMPG1, INPP5F, INPP5J, INSYN2B, INTS1, INTS8, INTU, IQCF1, IQCN, IQGAP1, IQSEC3, IRAK4, IRF2BP1, ISM2, ITGA11, ITGA2, ITGA3, ITPKC, ITPR2, IWS1, JAKMIP3, JMY, JPH3, KANSL1L, KARS1, KATNIP, KCNA10, KCNA6, KCNK6, KCNQ3, KCNRG, KCNV2, KCTD19, KDM1B, KDM4C, KIAA0408, KIAA0513, KIAA0586, KIAA1549, KIAA1614, KIF1C, KIF24, KIZ, KLC3, KLF17, KLF4, KLHDC8B, KLHL24, KLHL31, KMT2C, KMT2E, KNL1, KPNA7, KRI1, KRT14, KRT19, KRT36, KRT4, KRT78, KRT80, KRT84, LAMA4, LAMC2, LARP1B, LCMT2, LCT, LENG9, LEPR, LGALS3BP, LIG4, LINGO1, LIPT1, LLGL1, LMO7, LMTK2, LNPEP, LNX2, LPAR6, LPIN1, LPIN3, LPO, LRFN1, LRIG3, LRP3, LRRC25, LRRC63, LRRC66, LRRC72, LRRC8E, LRRK1, LRRK2, LUZP2, LYAR, LYPD3, LYPD4, LYST, LYZL4, MAGI3, MAGIX, MAK, MAK16, MAMDC4, MAN2C1, MANEA, MANSC4, MAP1A, MAP7D3, MAPK13, MARCHF4, MARCHF8, MAST4, MB, MBD4, MBOAT2, MCM9, MCOLN3, MCPH1, MDM4, MECOM, MED13, MEFV, MEGF6, MEI1, MEIOC, MEP1A, MEP1B, METTL21C, MGAT5B, MICALL1, MICU2, MIDEAS, MIDN, MIIP, MIPOL1, MIS18BP1, MKI67, MLPH, MLXIP, MLXIPL, MMS22L, MNMIP1, MOCOS, MON1B, MORC3, MORN1, MPDZ, MPHOSPH9, MPO, MPP3, MREG, MRNIP, MROH2B, MRPL32, MRPS30, MRPS35, MSH6, MST1, MST1R, MTCL1, MTHFR, MTMR4, MYB, MYBL2, MYBPC2, MYH3, MYLK3, MYO18B, MYO1H, MYO9A, MYOCD, MYOM1, MYOZ1, MYPN, MYRF, MYT1L, NAA30, NARF, NBAS, NCF1, NCF2, NCOR1, NCR1, NDUFA6, NEDD9, NEK8, NES, NFIL3, NHERF4, NHSL1, NKPD1, NME8, NMRK1, NMUR1, NNMT, NOC2L, NOL9, NOM1, NOP14, NOTCH3, NOX3, NPFFR2, NPR1, NQO2, NRCAM, NRDE2, NRK, NSD2, NSMCE1, NSUN3, NT5E, NTN5, NUFIP1, NUGGC, NUP107, NUP160, NUP210L, NUTM1, NVL, OCLN, ODR4, OFD1, OGFOD1, OIP5, OMA1, OPLAH, OSBPL11, OSBPL7, OSGIN1, OSMR, OTUD4, OTULINL, P2RY14, P3H1, PADI1, PADI2, PADI6, PAFAH2, PALB2, PALM3, PANK4, PAPLN, PASK, PAX8, PCDH19, PCED1B, PCM1, PCNX4, PCOLCE, PCP4L1, PCSK4, PDCD11, PDHX, PDIA2, PDZD2, PDZD9, PEAK1, PEG3, PELP1, PER1, PER3, PEX1, PEX10, PEX13, PFKM, PFN4, PGLYRP2, PHF3, PHRF1, PI4KA, PIBF1, PIDD1, PIGG, PIGO, PIGV, PIGW, PIK3C2A, PIP5K1A, PITRM1, PIWIL4, PKHD1, PKHD1L1, PLA1A, PLA2G2C, PLA2G4E, PLBD1, PLCB3, PLCB4, PLCE1, PLD3, PLD6, PLEKHG1, PLEKHG4, PLEKHG6, PLK1, PML, PMM2, PMP2, PNPLA3, PNPLA6, POC1B, PODN, PODXL2, POLD2, POLE, POLR1A, POLR1G, POLR3H, POR, POSTN, POU2F1, POU2F3, PPFIA3, PPFIA4, PPM1E, PPM1G, PPP1R15B, PPRC1, PRDM14, PRKCSH, PRKD1, PRKG2, PRNP, PRPH, PRRG4, PRRT3, PRUNE2, PSMB1, PSMB11, PSMG2, PTGER4, PTGES2, PTK2B, PTPN12, PTPRJ, PTPRZ1, PTRH2, PUS7L, PXMP4, PYROXD1, QRICH2, QRSL1, QSOX1, RAB17, RAD17, RAD18, RAD51AP1, RAD51D, RAG1, RALGPS2, RBBP8NL, RBFA, RBM28, RBM44, RBMX2, RCC1L, RCHY1, RCSD1, REC8, RECQL5, REM1, RESF1, REV1, REV3L, REXO1, RFX2, RGN, RGS12, RGS3, RGS9, RHBDD1, RHBDD3, RHOF, RIBC2, RIF1, RIMBP2, RIMS3, RIN1, RIOX2, RMI1, RNASE10, RNASE6, RNF17, RNF186, RNF20, RNF32, RNF34, RNF38, RNF4, RNF43, RNH1, RO60, RP1L1, RPGR, RPGRIP1, RRBP1, RRM2B, RRP1B, RRP8, RRP9, RSAD2, RSPH6A, RTL9, RTP1, RTP4, RYR1, SACK1G, SAMD11, SAMD7, SBF1, SCAPER, SCEL, SCML2, SCN11A, SCN3A, SCNN1G, SCPEP1, SCTR, SCUBE1, SCYL3, SDF4, SDK1, SDK2, SEC16A, SEC16B, SEC31B, SECISBP2, SELE, SELP, SEMA4A, SENP5, SEPSECS, SERINC2, SERINC5, SETD2, SETX, SFMBT2, SFSWAP, SFTPB, SFTPD, SGCG, SH3BP2, SH3D19, SH3RF2, SH3TC1, SH3TC2, SHBG, SHCBP1L, SHKBP1, SHPRH, SIGLEC15, SIRT4, SIRT6, SKIL, SLAMF1, SLC12A3, SLC13A3, SLC13A4, SLC14A1, SLC16A14, SLC16A7, SLC1A5, SLC22A14, SLC24A2, SLC25A17, SLC25A33, SLC25A35, SLC25A40, SLC27A4, SLC27A6, SLC28A1, SLC30A4, SLC34A2, SLC36A4, SLC39A5, SLC43A3, SLC44A4, SLC45A4, SLC4A11, SLC4A2, SLC51A, SLC51B, SLC5A8, SLC5A9, SLC68A1, SLC9A3, SLC9B1, SLC9B2, SLF1, SLIT2, SMC1B, SMC4, SMOC2, SMPDL3A, SMPDL3B, SMTNL1, SND1, SNX11, SNX29, SORCS3, SOX9, SPACA3, SPAG16, SPAG17, SPARCL1, SPART, SPATA18, SPATA19, SPATA21, SPATA24, SPDL1, SPDYA, SPG11, SPHKAP, SPMAP1, SPMAP2, SPOCD1, SPRTN, SPTA1, SPTAN1, SS18L1, SSH2, SSH3, STAB2, STAT6, STIL, STK33, STRN3, STXBP3, SUCO, SUN1, SUN2, SWSAP1, SYBU, SYCP2, SYDE1, SYNGR4, SYNJ2, SYTL3, SYTL5, SZT2, TAC3, TACC3, TAF1C, TANC1, TAPBP, TARBP1, TBC1D25, TBC1D8, TBCD, TBL2, TBX10, TBXA2R, TBXAS1, TCOF1, TDRD1, TDRD6, TECPR1, TECPR2, TEDC2, TEKT5, TEKTL1, TELO2, TEP1, TERF2, TET1, TET2, TFAM, TG, THEM4, THEMIS, THPO, THUMPD1, THUMPD2, TICRR, TIMM50, TINF2, TLL2, TLR1, TLR3, TLR6, TM4SF20, TMC5, TMCC2, TMCC3, TMEM123, TMEM126B, TMEM132E, TMEM181, TMEM190, TMEM200A, TMEM26, TMEM38B, TMEM59L, TMEM71, TMEM89, TMPRSS11D, TNC, TNFRSF19, TNFRSF8, TNFSF13B, TNS1, TOP2A, TOP3A, TOPAZ1, TP53TG5, TPMT, TPP1, TRAF6, TRANK1, TRAPPC9, TRH, TRIM21, TRIM26, TRIM42, TRIM45, TRIM46, TRMT44, TRPM4, TSC1, TSHZ2, TSNAXIP1, TSPOAP1, TSPYL2, TTBK1, TTC21A, TTC3, TTF2, TTI1, TTLL4, TUBD1, TUBGCP2, TULP4, TUT7, UBE3C, UBE3D, UBIAD1, UBN1, UBR7, UGGT1, UGGT2, UMPS, UNC79, UPF3A, UQCRC1, URB1, UROS, USF3, USP10, USP35, USP42, USP45, USP6NL, UTP20, VARS2, VASN, VPS13C, VPS35L, VPS53, VSIG10L, VWF, WDFY3, WDR36, WDR55, WDR62, WDR90, WEE2, WFIKKN2, WNK1, WNK3, WWC1, XDH, XKRX, XPA, XRCC2, XRCC3, XRCC4, XYLT1, YBEY, YIPF2, YIPF6, YME1L1, ZBED4, ZBTB4, ZBTB6, ZC2HC1B, ZC3H3, ZC3HAV1, ZFAND4, ZFHX3, ZFP30, ZFP82, ZFPM1, ZFYVE19, ZFYVE28, ZMYM4, ZMYND15, ZMYND19, ZNF142, ZNF180, ZNF185, ZNF23, ZNF275, ZNF318, ZNF326, ZNF366, ZNF407, ZNF445, ZNF446, ZNF467, ZNF473, ZNF518A, ZNF541, ZNF638, ZNF646, ZNF692, ZNF7, ZNF791, ZNF804B, ZNF831, ZNHIT2, ZNHIT3, ZSCAN10, ZSWIM2, ZSWIM3
Column: mmc10.xlsx-Table_S9-Unnamed_7

Genes (810): A2M, AASS, AATF, ABCA12, ABCB7, ABCC10, ABCC2, ABI3, ABLIM2, ACAA2, ACAD9, ACADSB, ACAN, ACAP3, ACOT12, ACOX2, ACP6, ACRV1, ACSL5, ACTR2, ADAD1, ADAMTS1, ADAMTS5, ADAMTSL2, ADCY10, ADCY5, ADGRA2, ADGRE5, ADGRF5, ADHFE1, ADNP2, ADPRHL1, AEBP1, AFAP1L2, AFTPH, AK8, AKAP1, AKAP11, AKAP12, AKAP13, AKIP1, ALDH8A1, ALG11, AMACR, AMER1, AMPD3, ANXA7, AP4E1, APOA4, APOB, APOO, APTX, ARAP1, ARAP3, ARHGAP23, ARHGEF2, ARHGEF40, ARID4B, ARID5A, ARMC9, ARSK, ASAP1, ASB11, ASPH, ASXL1, ATF4, ATM, ATP10B, ATP6V0A2, ATPAF1, BATF2, BAZ1A, BCAR3, BCAT1, BCO2, BDKRB2, BFSP1, BLTP3A, BMP5, BMS1, BNIP5, BPIFB1, BPIFC, BSN, BTNL2, BUD13, C10orf71, C14orf39, C19orf44, C1QL1, C4BPA, C4orf50, C5, C5orf34, C6, C6orf163, C9orf152, CA4, CABYR, CACNA1E, CACNA1I, CALB1, CALCOCO1, CALCR, CAMSAP1, CAMTA2, CAND2, CANT1, CAPN10, CARD11, CASP2, CASP8, CASZ1, CAVIN4, CBLIF, CBX2, CC2D2A, CCDC110, CCDC13, CCDC14, CCDC175, CCDC191, CCDC38, CCDC40, CCDC63, CCDC71, CCDC80, CCDC81, CCDC88B, CCL1, CCL22, CD163, CD164, CD19, CD22, CD3D, CD79B, CD93, CDCA7L, CDH1, CDH17, CENPH, CEP126, CEP128, CEP131, CEP250, CEP85, CER1, CFAP100, CFAP57, CFAP97, CHRNB3, CHRND, CHRNG, CHST8, CHST9, CKAP2L, CKMT2, CLCA1, CLEC4F, CLIC3, CLTA, CLVS1, CMBL, CNGA2, CNTNAP4, COL12A1, COL17A1, COL1A2, COL20A1, COL24A1, COL3A1, CORO2A, CP, CPN2, CPT1B, CRACDL, CREB3L4, CRISPLD2, CRLF3, CRYBG1, CSMD2, CSRP1, CTC1, CTH, CTRC, CTSZ, CUX2, CXCL9, CYP27B1, CYP7A1, DAW1, DCLRE1B, DDAH1, DDI1, DDX21, DDX60, DECR2, DELE1, DENND2A, DENND4C, DEPDC1, DEPDC7, DGKG, DGKQ, DHX37, DIDO1, DISP1, DMGDH, DMP1, DNA2, DNAAF9, DNAI3, DNAJB13, DNAJC1, DNAJC30, DNPEP, DNTT, DOK2, DPAGT1, DRC11, DRC3, DRC5, ECE1, ECM2, EEA1, EEF2K, EFCAB6, EHBP1, EIF2AK3, EIF4G1, ELMOD3, ELOVL7, EME1, ENTHD1, ENTPD2, EPDR1, EPG5, EPHA5, EPHX2, EPS8L3, ERI2, ESCO1, ETS2, EVC2, EVPL, EXO1, F2RL2, FAAH, FABP1, FABP2, FAM107B, FAM120B, FAM216A, FAM3B, FANCA, FANCE, FANCF, FASTKD2, FAT2, FBF1, FFAR2, FGA, FGD3, FGD5, FILIP1, FLACC1, FMN1, FMNL1, FMO3, FNDC7, FNDC8, FNDC9, FOXN4, FOXO1, FOXR1, FOXRED1, FREM1, FREM2, FRY, FSTL4, G2E3, G6PC2, GAA, GALC, GALNT5, GALNT6, GANC, GAPDHS, GARIN3, GCC2, GDF2, GEN1, GGA1, GIPR, GLI2, GNPTG, GOLGA1, GOLIM4, GPC1, GPKOW, GPLD1, GPR137B, GPR151, GPR155, GPR31, GPR39, GPR63, GPRC5A, GRHPR, GRN, GSTCD, GSX2, GUCY2C, GUCY2D, HABP2, HAO2, HASPIN, HAUS5, HCN1, HDAC6, HDC, HEATR5B, HEG1, HELB, HGFAC, HIVEP2, HKDC1, HMGCL, HNRNPAB, HORMAD1, HPS4, HSD17B13, HSD17B7, HSH2D, HTR1F, HTR3B, HTR6, IFNB1, IFT27, IFTAP, IGF2R, IGSF10, IGSF23, IGSF3, IGSF8, IKZF3, IL12A, IL17RC, IL36RN, IL4, IMPG1, INCENP, INHA, INPP4A, INPP5D, INSYN2B, INTS8, IQGAP1, IQGAP3, IQSEC3, IRF2BP1, ISCA2, ITGA2B, ITIH4, ITPKB, JAK2, JMJD4, KANK1, KANSL1L, KCNV2, KDM4C, KIAA1671, KIAA1755, KIF13B, KIF18B, KIF3A, KLC2, KLHDC7A, KNL1, KRT80, LAD1, LAMA2, LAMB1, LAMB3, LCT, LDHD, LENG1, LETM2, LGALS3BP, LIMA1, LIPG, LIPK, LMO7, LRCOL1, LRIT1, LRP10, LRR1, LRRC18, LRRC19, LRRC34, LRRC47, LRRC66, LRRFIP1, LRRFIP2, LRRN4, LSG1, LTF, LYST, LYVE1, MAGEB18, MAL, MAP6, MARCO, MARK1, MAST4, MATK, MBD3, MBNL3, MCF2L, MCMDC2, MED13, MEFV, MEGF11, MFAP4, MGST1, MIOX, MKI67, MMP13, MMP28, MOCS3, MOGS, MON1B, MPL, MPP4, MRE11, MRM3, MRNIP, MRPS25, MRPS30, MRPS6, MS4A1, MSH6, MSR1, MST1R, MTARC2, MTFMT, MTFR2, MTHFR, MTMR4, MTO1, MTTP, MUC20, MUCL3, MYBPC1, MYBPC2, MYL10, MYLK2, MYO18B, MYOF, MYOM2, MYT1, MYT1L, NCEH1, NCKIPSD, NCOA2, NEDD9, NEIL2, NEK1, NEXMIF, NHERF4, NID1, NKG7, NLRC3, NLRP5, NMI, NMUR1, NNMT, NOD2, NOSTRIN, NOXA1, NPFFR2, NRIP1, NRK, NSDHL, NSMAF, NT5E, NTPCR, NUB1, NUDT5, NUP210L, NUP85, NXNL1, OCLN, OGN, ORC3, ORC5, OSGIN1, OTOP1, OXTR, PACC1, PADI1, PADI2, PADI4, PAFAH2, PARP14, PARP9, PARPBP, PBXIP1, PCARE, PCYOX1, PDYN, PEAR1, PECAM1, PGLYRP2, PHF20L1, PHF3, PICALM, PIGB, PIGG, PIGR, PIGZ, PIK3C2G, PIR, PKD2L2, PKHD1, PKHD1L1, PKP3, PLA2G5, PLB1, PLCB2, PLCH1, PLEKHA7, PLEKHH1, PLEKHH2, PLIN4, PLTP, PLXND1, PML, PMM2, PMP2, PMPCA, PNPLA2, PNPLA3, POGLUT2, POLH, POLR1A, POLR1G, POMK, POP1, PPARGC1B, PPP1R13B, PPP1R15B, PPP1R1B, PPP1R26, PPP1R3A, PRDM13, PRF1, PRICKLE3, PRKCQ, PRKG2, PRMT9, PROSER1, PRR14L, PRRG2, PTCD3, PTGS2, PTPDC1, PTPRC, PTPRJ, PTPRN2, PTPRZ1, PUS1, PXMP2, PYGM, QRICH2, QRSL1, RAB3IL1, RAD51AP1, RAD51B, RADX, RANGAP1, RARS2, RASSF4, RBBP8NL, RBFOX3, RBM44, RBP2, RBPMS, RCN3, RDH5, RESF1, REV3L, RGS11, RGS16, RHNO1, RIN1, RIPOR1, RNF168, RNF43, RNF6, ROBO4, ROS1, RPA3, RPAP3, RRP8, RSF1, RSPH6A, RUBCNL, RWDD2B, S100A9, SACK1A, SACK1B, SACK1C, SACK1D, SAMD7, SAMHD1, SAMSN1, SAP30BP, SBSN, SCARF1, SCN11A, SCN4A, SCNN1B, SCUBE1, SDSL, SEC31B, SEMA6A, SEPSECS, SEPTIN11, SERPINA6, SERPING1, SETX, SFI1, SFXN1, SH2D4A, SH3GLB2, SH3KBP1, SHANK2, SHARPIN, SHBG, SHOC1, SHROOM1, SHROOM3, SIGLEC1, SIPA1L2, SIRT1, SLAIN2, SLC10A7, SLC11A2, SLC12A3, SLC13A2, SLC15A1, SLC15A2, SLC15A4, SLC16A10, SLC1A1, SLC22A16, SLC23A3, SLC27A3, SLC27A6, SLC35B4, SLC38A1, SLC39A4, SLC3A2, SLC46A3, SLC4A1, SLC4A3, SLC51B, SLC5A2, SLC5A6, SLC6A3, SLC75A1, SLC7A9, SLC8A3, SLC9A3, SLC9C1, SLIT1, SLX4, SMC6, SMPD3, SNAP23, SNAPC4, SNCAIP, SNRNP48, SNX20, SOFU1, SPAG16, SPARCL1, SPATA4, SPATS2L, SPINT1, SPMIP6, SPOCD1, SPTB, SPZ1, SRRD, ST6GALNAC6, STAB2, STAP2, STAR, STUM, SUGP1, SUGP2, SUN1, SV2C, SVEP1, SYCN, SYCP2, SYNJ2BP, SYTL1, TAMALIN, TANC1, TAP1, TBC1D30, TBPL2, TBXAS1, TCHP, TDP2, TEFM, TENM4, TET2, TFF2, TFRC, TG, THBD, THSD4, TIGIT, TIMM44, TLR8, TM4SF4, TMC5, TMEM177, TMEM201, TMEM220, TMEM41B, TMEM82, TMPRSS11A, TMPRSS11D, TMPRSS4, TMPRSS6, TNC, TNFRSF11B, TNR, TNRC18, TOGARAM1, TOPAZ1, TOR1AIP2, TP53, TRAF2, TRAFD1, TRANK1, TREML2, TRIM21, TRIM3, TRIM42, TRPM4, TSC2, TSGA10IP, TSPOAP1, TSR3, TTF2, TUBGCP6, TXLNB, TXN2, UBN1, UBXN6, UMODL1, UNC13D, UNC93B1, USP4, USP42, UTP20, VARS2, VSIG10L, VTCN1, VTN, VWA7, VWF, WARS2, WDCP, WDR46, WDR90, WHAMM, WRAP53, XKR7, XRCC3, XRN1, XYLB, YBEY, YJU2, ZBTB48, ZC3H12C, ZC3HAV1, ZDHHC23, ZFAND1, ZFAT, ZFYVE26, ZNF317, ZNF407, ZNF45, ZNF526, ZNF574, ZNF593, ZNF598, ZNF646, ZNF804A, ZNFX1, ZRANB3, ZSCAN20
Column: mmc10.xlsx-Table_S9-Unnamed_9

Genes (809): A2M, AASS, AATF, ABCA12, ABCB7, ABCC10, ABCC2, ABI3, ABLIM2, ACAA2, ACAD9, ACADSB, ACAN, ACAP3, ACOT12, ACOX2, ACP6, ACRV1, ACSL5, ACTR2, ADAD1, ADAMTS1, ADAMTS5, ADAMTSL2, ADCY10, ADCY5, ADGRA2, ADGRE5, ADGRF5, ADHFE1, ADNP2, ADPRHL1, AEBP1, AFAP1L2, AFTPH, AK8, AKAP1, AKAP11, AKAP12, AKAP13, AKIP1, ALDH8A1, ALG11, AMACR, AMER1, AMPD3, ANXA7, AP4E1, APOA4, APOB, APOO, APTX, ARAP1, ARAP3, ARHGAP23, ARHGEF2, ARHGEF40, ARID4B, ARID5A, ARMC9, ARSK, ASAP1, ASB11, ASPH, ASXL1, ATF4, ATM, ATP10B, ATP6V0A2, ATPAF1, BATF2, BAZ1A, BCAR3, BCAT1, BCO2, BDKRB2, BFSP1, BLTP3A, BMP5, BMS1, BNIP5, BPIFB1, BPIFC, BSN, BTNL2, BUD13, C10orf71, C14orf39, C19orf44, C1QL1, C4BPA, C4orf50, C5, C5orf34, C6, C6orf163, C9orf152, CA4, CABYR, CACNA1E, CACNA1I, CALB1, CALCOCO1, CALCR, CAMSAP1, CAMTA2, CAND2, CANT1, CAPN10, CARD11, CASP2, CASP8, CASZ1, CAVIN4, CBX2, CC2D2A, CCDC110, CCDC13, CCDC14, CCDC175, CCDC191, CCDC38, CCDC40, CCDC63, CCDC71, CCDC80, CCDC81, CCDC88B, CCL1, CCL22, CD163, CD164, CD19, CD22, CD3D, CD79B, CD93, CDCA7L, CDH1, CDH17, CENPH, CEP126, CEP128, CEP131, CEP250, CEP85, CER1, CFAP100, CFAP57, CFAP97, CHRNB3, CHRND, CHRNG, CHST8, CHST9, CKAP2L, CKMT2, CLCA1, CLEC4F, CLIC3, CLTA, CLVS1, CMBL, CNGA2, CNTNAP4, COL12A1, COL17A1, COL1A2, COL20A1, COL24A1, COL3A1, CORO2A, CP, CPN2, CPT1B, CRACDL, CREB3L4, CRISPLD2, CRLF3, CRYBG1, CSMD2, CSRP1, CTC1, CTH, CTRC, CTSZ, CUX2, CXCL9, CYP27B1, CYP7A1, DAW1, DCLRE1B, DDAH1, DDI1, DDX21, DDX60, DECR2, DELE1, DENND2A, DENND4C, DEPDC1, DEPDC7, DGKG, DGKQ, DHX37, DIDO1, DISP1, DMGDH, DMP1, DNA2, DNAAF9, DNAI3, DNAJB13, DNAJC1, DNAJC30, DNPEP, DNTT, DOK2, DPAGT1, DRC11, DRC3, DRC5, ECE1, ECM2, EEA1, EEF2K, EFCAB6, EHBP1, EIF2AK3, EIF4G1, ELMOD3, ELOVL7, EME1, ENTHD1, ENTPD2, EPDR1, EPG5, EPHA5, EPHX2, EPS8L3, ERI2, ESCO1, ETS2, EVC2, EVPL, EXO1, F2RL2, FAAH, FABP1, FABP2, FAM107B, FAM120B, FAM216A, FAM3B, FANCA, FANCE, FANCF, FASTKD2, FAT2, FBF1, FFAR2, FGA, FGD3, FGD5, FILIP1, FLACC1, FMN1, FMNL1, FMO3, FNDC7, FNDC8, FNDC9, FOXN4, FOXO1, FOXR1, FOXRED1, FREM1, FREM2, FRY, FSTL4, G2E3, G6PC2, GAA, GALC, GALNT5, GALNT6, GANC, GAPDHS, GARIN3, GCC2, GDF2, GEN1, GGA1, GIPR, GLI2, GNPTG, GOLGA1, GOLIM4, GPC1, GPKOW, GPLD1, GPR137B, GPR151, GPR155, GPR31, GPR39, GPR63, GPRC5A, GRHPR, GRN, GSTCD, GSX2, GUCY2C, GUCY2D, HABP2, HAO2, HASPIN, HAUS5, HCN1, HDAC6, HDC, HEATR5B, HEG1, HELB, HGFAC, HIVEP2, HKDC1, HMGCL, HNRNPAB, HORMAD1, HPS4, HSD17B13, HSD17B7, HSH2D, HTR1F, HTR3B, HTR6, IFNB1, IFT27, IFTAP, IGF2R, IGSF10, IGSF23, IGSF3, IGSF8, IKZF3, IL12A, IL17RC, IL36RN, IL4, IMPG1, INCENP, INHA, INPP4A, INPP5D, INSYN2B, INTS8, IQGAP1, IQGAP3, IQSEC3, IRF2BP1, ISCA2, ITGA2B, ITIH4, ITPKB, JAK2, JMJD4, KANK1, KANSL1L, KCNV2, KDM4C, KIAA1671, KIAA1755, KIF13B, KIF18B, KIF3A, KLC2, KLHDC7A, KNL1, KRT80, LAD1, LAMA2, LAMB1, LAMB3, LCT, LDHD, LENG1, LETM2, LGALS3BP, LIMA1, LIPG, LIPK, LMO7, LRCOL1, LRIT1, LRP10, LRR1, LRRC18, LRRC19, LRRC34, LRRC47, LRRC66, LRRFIP1, LRRFIP2, LRRN4, LSG1, LTF, LYST, LYVE1, MAGEB18, MAL, MAP6, MARCO, MARK1, MAST4, MATK, MBD3, MBNL3, MCF2L, MCMDC2, MED13, MEFV, MEGF11, MFAP4, MGST1, MIOX, MKI67, MMP13, MMP28, MOCS3, MOGS, MON1B, MPL, MPP4, MRE11, MRM3, MRNIP, MRPS25, MRPS30, MRPS6, MS4A1, MSH6, MSR1, MST1R, MTARC2, MTFMT, MTFR2, MTHFR, MTMR4, MTO1, MTTP, MUC20, MUCL3, MYBPC1, MYBPC2, MYL10, MYLK2, MYO18B, MYOF, MYOM2, MYT1, MYT1L, NCEH1, NCKIPSD, NCOA2, NEDD9, NEIL2, NEK1, NEXMIF, NHERF4, NID1, NKG7, NLRC3, NLRP5, NMI, NMUR1, NNMT, NOD2, NOSTRIN, NOXA1, NPFFR2, NRIP1, NRK, NSDHL, NSMAF, NT5E, NTPCR, NUB1, NUDT5, NUP210L, NUP85, NXNL1, OCLN, OGN, ORC3, ORC5, OSGIN1, OTOP1, OXTR, PACC1, PADI1, PADI2, PADI4, PAFAH2, PARP14, PARP9, PARPBP, PBXIP1, PCARE, PCYOX1, PDYN, PEAR1, PECAM1, PGLYRP2, PHF20L1, PHF3, PICALM, PIGB, PIGG, PIGR, PIGZ, PIK3C2G, PIR, PKD2L2, PKHD1, PKHD1L1, PKP3, PLA2G5, PLB1, PLCB2, PLCH1, PLEKHA7, PLEKHH1, PLEKHH2, PLIN4, PLTP, PLXND1, PML, PMM2, PMP2, PMPCA, PNPLA2, PNPLA3, POGLUT2, POLH, POLR1A, POLR1G, POMK, POP1, PPARGC1B, PPP1R13B, PPP1R15B, PPP1R1B, PPP1R26, PPP1R3A, PRDM13, PRF1, PRICKLE3, PRKCQ, PRKG2, PRMT9, PROSER1, PRR14L, PRRG2, PTCD3, PTGS2, PTPDC1, PTPRC, PTPRJ, PTPRN2, PTPRZ1, PUS1, PXMP2, PYGM, QRICH2, QRSL1, RAB3IL1, RAD51AP1, RAD51B, RADX, RANGAP1, RARS2, RASSF4, RBBP8NL, RBFOX3, RBM44, RBP2, RBPMS, RCN3, RDH5, RESF1, REV3L, RGS11, RGS16, RHNO1, RIN1, RIPOR1, RNF168, RNF43, RNF6, ROBO4, ROS1, RPA3, RPAP3, RRP8, RSF1, RSPH6A, RUBCNL, RWDD2B, S100A9, SACK1A, SACK1B, SACK1C, SACK1D, SAMD7, SAMHD1, SAMSN1, SAP30BP, SBSN, SCARF1, SCN11A, SCN4A, SCNN1B, SCUBE1, SDSL, SEC31B, SEMA6A, SEPSECS, SEPTIN11, SERPINA6, SERPING1, SETX, SFI1, SFXN1, SH2D4A, SH3GLB2, SH3KBP1, SHANK2, SHARPIN, SHBG, SHOC1, SHROOM1, SHROOM3, SIGLEC1, SIPA1L2, SIRT1, SLAIN2, SLC10A7, SLC11A2, SLC12A3, SLC13A2, SLC15A1, SLC15A2, SLC15A4, SLC16A10, SLC1A1, SLC22A16, SLC23A3, SLC27A3, SLC27A6, SLC35B4, SLC38A1, SLC39A4, SLC3A2, SLC46A3, SLC4A1, SLC4A3, SLC51B, SLC5A2, SLC5A6, SLC6A3, SLC75A1, SLC7A9, SLC8A3, SLC9A3, SLC9C1, SLIT1, SLX4, SMC6, SMPD3, SNAP23, SNAPC4, SNCAIP, SNRNP48, SNX20, SOFU1, SPAG16, SPARCL1, SPATA4, SPATS2L, SPINT1, SPMIP6, SPOCD1, SPTB, SPZ1, SRRD, ST6GALNAC6, STAB2, STAP2, STAR, STUM, SUGP1, SUGP2, SUN1, SV2C, SVEP1, SYCN, SYCP2, SYNJ2BP, SYTL1, TAMALIN, TANC1, TAP1, TBC1D30, TBPL2, TBXAS1, TCHP, TDP2, TEFM, TENM4, TET2, TFF2, TFRC, TG, THBD, THSD4, TIGIT, TIMM44, TLR8, TM4SF4, TMC5, TMEM177, TMEM201, TMEM220, TMEM41B, TMEM82, TMPRSS11A, TMPRSS11D, TMPRSS4, TMPRSS6, TNC, TNFRSF11B, TNR, TNRC18, TOGARAM1, TOPAZ1, TOR1AIP2, TP53, TRAF2, TRAFD1, TRANK1, TREML2, TRIM21, TRIM3, TRIM42, TRPM4, TSC2, TSGA10IP, TSPOAP1, TSR3, TTF2, TUBGCP6, TXLNB, TXN2, UBN1, UBXN6, UMODL1, UNC13D, UNC93B1, USP4, USP42, UTP20, VARS2, VSIG10L, VTCN1, VTN, VWA7, VWF, WARS2, WDCP, WDR46, WDR90, WHAMM, WRAP53, XKR7, XRCC3, XRN1, XYLB, YBEY, YJU2, ZBTB48, ZC3H12C, ZC3HAV1, ZDHHC23, ZFAND1, ZFAT, ZFYVE26, ZNF317, ZNF407, ZNF45, ZNF526, ZNF574, ZNF593, ZNF598, ZNF646, ZNF804A, ZNFX1, ZRANB3, ZSCAN20
Column: mmc10.xlsx-Table_S9-Unnamed_10

Paper: PMC8980745 (part 7 of 35)
